Source: Rummagene, which extracts columns of genes from supplementary tables. Genes are given as human symbols even where the study used another organism, and not in the table's order.

Genes (18): BACH1 BACH2 BANK1 CLEC16A DDAH1 E2F1 FCGR2A IL2RA RUNX1 SH2D4B SLC35D4 SMAD3 STAT1 STAT3 TGFBR3 TIFA TNFSF13B WWOX
Column: fimmu-16-1590165.nxml-Table_3-Name

Genes (9): CD14 CD19 CD27 CD4 CD8A CXCR5 FOXP3 ICOS NCAM1
Column: DataSheet1.pdf-0-Marker

Genes (514): ABCA13 ABCC4 ABHD6 ABLIM1 ABO ABR ACTR2 ADAM15 ADAMTSL1 ADARB2 ADGRG1 ADK AFF3 AK5 AKNAD1 ALK ANK1 ANKS1A ANKS1B ANO2 ANXA5 APBA1 APOB ARAP2 ARHGAP44 ARHGEF2 ARNT2 ASAP2 ATG16L1 ATG5 ATIC ATP12A ATP1A4 ATP23 B4GALNT1 BACH1 BACH2 BANK1 BCAR1 BCAS4 BICD1 BLK BLTP1 BMP2K BNC2 BTBD8 C11orf71 C12orf42 C3 C5 CAB39L CACNG2 CADM1 CADPS CAMK1D CAMTA1 CARD8 CARMIL1 CAST CBFA2T3 CCDC122 CCDC50 CCDC88C CCNI2 CD2 CD200R1 CD244 CD247 CD300LG CD6 CDH12 CDH13 CDH18 CDH2 CDH4 CDIP1 CDK14 CDK8 CDKAL1 CEP128 CFAP61 CFDP1 CHI3L2 CHLSN CHODL CIB2 CIB3 CLEC16A CLSTN2 CNTNAP2 CNTRL COL23A1 COL4A1 COL4A3 COLEC12 COMMD10 CPSF4L CREB5 CRHR2 CRTAC1 CRTAM CSGALNACT1 CTNNA2 CTNNA3 CTRB2 CUX1 CWC27 CXADR CXCL13 CYLD CYP4F22 CYTH4 DAB1 DAPK2 DDAH1 DENND3 DEPDC1 DHODH DIPK1A DLG2 DLK1 DNAH11 DOCK2 DOK6 DPH5 DPH6 DYNLT2 DYRK3 DYTN E2F1 EBF1 EBF3 EDARADD EDIL3 EHD3 ELOVL6 EPHB1 ERAP1 ERC2 ERG ESRRG ETS2 ETV5 EVC2 EXTL2 EYS FAM107B FAM167A FAM171A1 FAM204A FARP1 FBLN1 FBXL4 FCGR2A FGD4 FGD5 FGFR3 FHIP2A FHIT FIG4 FLT1 FMN1 FNDC3B FRAS1 GAB3 GABBR1 GABRA2 GABRB1 GAK GALNT10 GALNT18 GATA3 GATAD2B GCG GDA GJA3 GLIS3 GLP1R GPA33 GPC5 GRAMD1B GTF2H1 GUCY1A2 HCFC1 HDAC9 HEATR5B HHAT HNRNPA2B1 HSF2BP HYCC1 IARS1 ICOS IFRD1 IGF1R IKZF1 IL11 IL12RB2 IL17B IL17F IL17RD IL1R1 IL1R2 IL1RAP IL22RA2 IL2RA IL2RB IL33 IL4 INAVA IQCN IRAG2 IRF5 IRGM ITGA2B JAK3 JAKMIP3 JAML JARID2 JCAD KCNC2 KCNH1 KCNH7 KCNIP1 KCNIP4 KCNT1 KDM2A KDM4C KHDC4 KIAA0319L KIF16B KIRREL1 KL KLB KLHDC2 KPRP LACC1 LAIR1 LCE1C LCE1F LCLAT1 LEMD2 LIFR LIMCH1 LINGO2 LMNTD1 LOC107986837 LOC400499 LPP LRBA LRMDA LRP1B LRRC20 LRRC4C LRRK2 LSAMP LST1 LZTFL1 MANSC1 MAP3K19 MAPK10 MAPK14 MAPK3 MBD5 MCCD1 MCF2L MDFI MDH1B MFAP1 MKLN1 MMP26 MMS22L MPO MPP7 MPZL3 MTTP MUC19 MUC22 MYH9 MYLK MYO5B NALCN NAT16 NAV3 NBEA NBEAL1 NCOA1 NCOA2 NEBL NEDD4L NEGR1 NETO1 NFIB NIT2 NKAIN2 NKAIN3 NLRP2 NLRP4 NOD2 NOS1AP NOSTRIN NOTCH4 NPAS3 NRG1 NRP1 NRXN1 NTNG1 NTRK2 NXPE1 OOSP2 OPRM1 OR4C16 OR5V1 ORAI1 OSBP2 OSBPL5 OSM OTUD7A P2RY8 PAM PCM1 PCSK5 PCSK9 PDE10A PDE1A PDE1C PDSS2 PDZD2 PFKFB3 PHACTR2 PHF19 PHF20L1 PHGDH PHLDB2 PHYKPL PIGT PITPNC1 PJA2 PKIA PLB1 PLCB1 PLEKHH2 PLPP3 PLXNA2 PLXNA4 PNLIPRP3 PPIL2 PPP2R2B PPP2R3B PPP4C PPP4R4 PRB2 PRDM13 PRDM16 PREX2 PRKCA PRKCQ PRKG1 PRLHR PRR5L PRRX1 PRTG PSORS1C1 PTGFRN PTPN1 PTPN2 PTPN3 PTPRD PTPRG PTPRK PURA PXDNL RAB11FIP4 RAB14 RAD51B RASGRP3 RBBP8NL RBFOX1 RBM20 RBM6 RCL1 REEP3 RELN REXO2 RGS6 RGS7 RHBDD1 RIMBP2 RIN2 RIOK3 RIT1 ROBO2 RP1L1 RSF1 RTTN RUNX1 SAMD4A SANBR SATB2 SBK1 SCFD2 SCML4 SCN5A SCNN1B SDK1 SEPTIN8 SERBP1 SERPINB7 SFTPA1 SH2D4B SH3PXD2B SHANK2 SIDT1 SIGLEC12 SKAP2 SKOR1 SLC14A2 SLC16A10 SLC24A3 SLC2A9 SLC35D4 SLC39A11 SLC39A12 SLC41A3 SLC4A4 SLC9A2 SMAD3 SMARCE1 SMIM12 SMIM31 SMYD3 SNX24 SORCS2 SORCS3 SOX6 SPDEF SPMIP4 SPOCK1 SPRED2 SPTBN5 SREBF2 SRGAP3 SSTR3 STAG3 STAT1 STAT3 STK3 STOM SYN3 SYNDIG1 SYNPO2 SYT9 TAFA4 TBC1D22A TBC1D7 TENM3 TENM4 TGFBI TGFBR3 THADA THRA THRB TIAM1 TIFA TJP1 TLE1 TLN2 TLR7 TM9SF2 TMEM132D TMEM178B TMEM207 TMEM44 TMEM9 TMIE TMPRSS2 TNFSF13B TNIP1 TRAF1 TRIB2 TRIM15 TRIM40 TRIP12 TRPM1 TRPM3 TSHR TSPAN13 TTC23L TTC28 TTC33 TTC6 UBE2D4 UBE2Q2 UBE3D UNC5C UNK USP34 UST VAMP3 VPS41 VPS4B VSTM4 VWF WDFY4 WWC1 WWOX XKR6 ZC3H3 ZDHHC7 ZMAT4 ZNF283 ZNF385D ZNF76 ZNF804A ZNF880
Column: Table1.xlsx-Supplemental_Table_2_SNPs_Of_In-gene_names; Table2.xlsx-Supplemental_Table_2_SNPs_Of_In-gene_names

Genes (590): ABCA13 ABCC4 ABHD6 ABLIM1 ABO ABR ACOXL ACTR2 ADAM15 ADAMTS5 ADAMTS9 ADAMTSL1 ADARB2 ADGRG1 ADK AFF3 AGAP2 AK5 AKNAD1 ALK ANK1 ANK2 ANKS1A ANKS1B ANO2 ANXA5 APBA1 APOB ARAP2 ARHGAP44 ARHGEF2 ARNT2 ASAP2 ATG16L1 ATG5 ATIC ATP12A ATP1A4 ATP1B1 ATP23 ATP8B1 B3GALT5 B4GALNT1 BACH1 BACH2 BANK1 BASP1 BCAR1 BCAS4 BICD1 BLK BLTP1 BMP2K BNC2 BTBD8 C11orf71 C12orf42 C3 C5 CAB39L CACNG2 CADM1 CADPS CALCRL CAMK1D CAMTA1 CARD8 CARMIL1 CAST CBFA2T3 CCDC122 CCDC50 CCDC88C CCNI2 CCR6 CD2 CD200R1 CD226 CD244 CD247 CD300LG CD36 CD6 CDH12 CDH13 CDH18 CDH2 CDH23 CDH4 CDIP1 CDK14 CDK8 CDKAL1 CEP128 CFAP61 CFDP1 CHI3L2 CHLSN CHODL CIB2 CIB3 CIITA CLEC16A CLSTN2 CNTNAP2 CNTRL COL23A1 COL4A1 COL4A3 COLEC12 COMMD10 COX16 CPSF4L CREB5 CRHR2 CRTAC1 CRTAM CSGALNACT1 CTNNA2 CTNNA3 CTRB2 CUX1 CWC27 CXADR CXCL13 CYLD CYP4F22 CYTH4 DAB1 DAPK2 DDAH1 DDX39B DENND3 DEPDC1 DHODH DIPK1A DLG2 DLK1 DNAH11 DNLZ DOCK2 DOK6 DPH5 DPH6 DYNLT2 DYRK3 DYTN E2F1 EBF1 EBF3 EDARADD EDIL3 EHD3 EIF3I ELOVL6 EPHB1 ERAP1 ERC2 ERG ESRRG ETS2 ETV5 EVC2 EXTL2 EYS FAM107B FAM167A FAM171A1 FAM184A FAM204A FAM53B FARP1 FBLN1 FBXL4 FBXO31 FCGR2A FGD4 FGD5 FGFR3 FHIP2A FHIT FIG4 FLT1 FMN1 FNDC3B FRAS1 FRMD4A FRMD6 GAB3 GABBR1 GABRA2 GABRB1 GAK GALNT10 GALNT13 GALNT18 GATA3 GATAD2B GCG GDA GIMAP5 GJA3 GLIS3 GLP1R GPA33 GPC5 GRAMD1B GRM7 GTF2H1 GUCY1A2 HCFC1 HDAC9 HEATR5B HHAT HNRNPA2B1 HSF2BP HYCC1 IARS1 ICOS IFRD1 IGF1R IKZF1 IL11 IL12RB2 IL17B IL17F IL17RD IL1R1 IL1R2 IL1RAP IL22RA2 IL2RA IL2RB IL33 IL4 INAVA IQCN IRAG2 IRF1 IRF5 IRGM ITGA2B ITGB6 ITK JAK3 JAKMIP3 JAML JARID2 JCAD KANK1 KAZN KCNC2 KCNH1 KCNH7 KCNIP1 KCNIP4 KCNMB2 KCNT1 KDM2A KDM4C KHDC4 KIAA0319L KIF16B KIF2B KIRREL1 KL KLB KLHDC2 KPRP LACC1 LAIR1 LAMA2 LCE1C LCE1F LCLAT1 LEMD2 LIFR LIMCH1 LINGO2 LMNTD1 LOC107986837 LOC400499 LPP LRBA LRMDA LRP1B LRRC20 LRRC4C LRRK2 LSAMP LST1 LZTFL1 MANSC1 MAP3K19 MAPK10 MAPK14 MAPK3 MBD5 MCCD1 MCF2L MDFI MDH1B MFAP1 MKLN1 MMP26 MMS22L MPO MPP7 MPZL3 MTA1 MTTP MUC19 MUC22 MYH9 MYLK MYO3B MYO5B NALCN NAT16 NAV3 NBEA NBEAL1 NCOA1 NCOA2 NEBL NEDD4L NEGR1 NETO1 NFIB NIT2 NKAIN2 NKAIN3 NLRP2 NLRP4 NME8 NOD2 NOS1AP NOSTRIN NOTCH4 NPAS3 NRG1 NRP1 NRXN1 NSG2 NTNG1 NTRK2 NXPE1 OAS3 OOSP2 OPRM1 OR4C16 OR5V1 ORAI1 OSBP2 OSBPL5 OSM OTUD7A P2RY8 PALB2 PAM PCDH15 PCM1 PCSK5 PCSK9 PDCD1LG2 PDE10A PDE1A PDE1C PDSS2 PDZD2 PFKFB3 PGCKA1 PHACTR2 PHF19 PHF20L1 PHGDH PHLDB2 PHYKPL PIGT PINX1 PITPNC1 PJA2 PKIA PLB1 PLCB1 PLEKHH2 PLPP3 PLPPR5 PLXNA2 PLXNA4 PNKD PNLIPRP3 POU5F1B PPIL2 PPP2R2B PPP2R3B PPP4C PPP4R4 PRB2 PRDM13 PRDM16 PREX2 PRKCA PRKCQ PRKG1 PRLHR PRORP PROSER3 PRR5L PRRX1 PRTG PSKH2 PSMA6 PSORS1C1 PTGFRN PTPN1 PTPN2 PTPN3 PTPRD PTPRG PTPRK PURA PXDNL RAB11FIP4 RAB14 RAD50 RAD51B RASGRP3 RBBP8NL RBFOX1 RBM20 RBM6 RBM7 RCL1 REEP3 RELN REV3L REXO2 RGS6 RGS7 RHBDD1 RIMBP2 RIN2 RIOK3 RIT1 RMI2 ROBO2 RP1L1 RPL5 RSF1 RTTN RUNX1 SAMD4A SANBR SATB2 SBK1 SCFD2 SCG5 SCML4 SCN5A SCNN1B SDK1 SEPTIN8 SERBP1 SERF2 SERPINB7 SETD7 SFTPA1 SH2D2A SH2D4B SH3PXD2B SHANK2 SHC4 SIDT1 SIGLEC12 SKAP2 SKOR1 SLC14A2 SLC16A10 SLC24A3 SLC2A9 SLC35D4 SLC39A11 SLC39A12 SLC41A3 SLC4A4 SLC9A2 SMAD3 SMARCE1 SMIM12 SMIM31 SMYD3 SNCA SNX14 SNX24 SORCS2 SORCS3 SOX5 SOX6 SPDEF SPMIP4 SPOCK1 SPRED2 SPTBN5 SREBF2 SRGAP3 SSTR3 ST8SIA1 STAG3 STAT1 STAT3 STK3 STOM STRA8 SYN3 SYNDIG1 SYNPO2 SYT9 TAFA4 TBC1D22A TBC1D7 TENM3 TENM4 TGFBI TGFBR3 THADA THRA THRB TIAM1 TIFA TJP1 TLE1 TLN2 TLR4 TLR7 TM9SF2 TMEM132D TMEM178B TMEM207 TMEM44 TMEM51 TMEM9 TMIE TMPRSS2 TNFSF13B TNIP1 TRAF1 TRAF3IP2 TRIB2 TRIM15 TRIM31 TRIM40 TRIP12 TRPM1 TRPM3 TSBP1 TSFM TSHR TSPAN13 TTC23L TTC28 TTC33 TTC6 TTN UBE2D4 UBE2Q2 UBE3D UNC5C UNK USP34 UST VAMP3 VPS41 VPS4B VSTM4 VWF WDFY4 WLS WWC1 WWOX XCR1 XKR6 ZC3H3 ZDHHC7 ZMAT4 ZNF283 ZNF385D ZNF76 ZNF804A ZNF880
Column: Table1.xlsx-Supplemental_Table_2_SNPs_Of_In-gene_name_1

Genes (513): ABCA13 ABCC4 ABHD6 ABLIM1 ABO ABR ACTR2 ADAM15 ADAMTSL1 ADARB2 ADGRG1 ADK AFF3 AK5 AKNAD1 ALK ANK1 ANKS1A ANKS1B ANO2 ANXA5 APBA1 APOB ARAP2 ARHGAP44 ARHGEF2 ARNT2 ASAP2 ATG16L1 ATG5 ATIC ATP12A ATP1A4 ATP23 B4GALNT1 BACH1 BACH2 BANK1 BCAR1 BCAS4 BICD1 BLK BLTP1 BMP2K BNC2 BTBD8 C11orf71 C12orf42 C3 C5 CAB39L CACNG2 CADM1 CADPS CAMK1D CAMTA1 CARD8 CARMIL1 CAST CBFA2T3 CCDC122 CCDC50 CCDC88C CCNI2 CD2 CD200R1 CD244 CD247 CD300LG CD6 CDH12 CDH13 CDH18 CDH2 CDH4 CDIP1 CDK14 CDK8 CDKAL1 CEP128 CFAP61 CFDP1 CHI3L2 CHLSN CHODL CIB2 CIB3 CLEC16A CLSTN2 CNTNAP2 CNTRL COL23A1 COL4A1 COL4A3 COLEC12 COMMD10 CPSF4L CREB5 CRHR2 CRTAC1 CRTAM CSGALNACT1 CTNNA2 CTNNA3 CTRB2 CUX1 CWC27 CXADR CXCL13 CYLD CYP4F22 CYTH4 DAB1 DAPK2 DDAH1 DENND3 DEPDC1 DHODH DIPK1A DLG2 DLK1 DNAH11 DOCK2 DOK6 DPH5 DPH6 DYNLT2 DYRK3 DYTN E2F1 EBF1 EBF3 EDARADD EDIL3 EHD3 ELOVL6 EPHB1 ERAP1 ERC2 ERG ESRRG ETS2 ETV5 EVC2 EXTL2 EYS FAM107B FAM167A FAM171A1 FAM204A FARP1 FBLN1 FBXL4 FCGR2A FGD4 FGD5 FGFR3 FHIP2A FHIT FIG4 FLT1 FMN1 FNDC3B FRAS1 GAB3 GABBR1 GABRA2 GABRB1 GAK GALNT10 GALNT18 GATA3 GATAD2B GCG GDA GJA3 GLIS3 GLP1R GPA33 GPC5 GRAMD1B GTF2H1 GUCY1A2 HCFC1 HDAC9 HEATR5B HHAT HNRNPA2B1 HSF2BP HYCC1 IARS1 ICOS IFRD1 IGF1R IKZF1 IL11 IL12RB2 IL17B IL17F IL17RD IL1R1 IL1R2 IL1RAP IL22RA2 IL2RA IL2RB IL33 IL4 INAVA IQCN IRAG2 IRF5 IRGM ITGA2B JAK3 JAKMIP3 JAML JARID2 JCAD KCNC2 KCNH1 KCNH7 KCNIP1 KCNIP4 KCNT1 KDM2A KDM4C KHDC4 KIAA0319L KIF16B KIRREL1 KL KLB KLHDC2 KPRP LACC1 LAIR1 LCE1C LCE1F LCLAT1 LEMD2 LIFR LIMCH1 LINGO2 LMNTD1 LOC107986837 LOC400499 LPP LRBA LRMDA LRP1B LRRC20 LRRC4C LRRK2 LSAMP LST1 LZTFL1 MANSC1 MAP3K19 MAPK10 MAPK14 MAPK3 MBD5 MCCD1 MCF2L MDFI MDH1B MFAP1 MKLN1 MMP26 MMS22L MPO MPP7 MPZL3 MTTP MUC19 MUC22 MYH9 MYLK MYO5B NALCN NAT16 NAV3 NBEA NBEAL1 NCOA1 NCOA2 NEBL NEDD4L NEGR1 NETO1 NFIB NIT2 NKAIN2 NKAIN3 NLRP2 NLRP4 NOD2 NOS1AP NOSTRIN NOTCH4 NPAS3 NRG1 NRP1 NRXN1 NTNG1 NTRK2 NXPE1 OOSP2 OPRM1 OR4C16 OR5V1 ORAI1 OSBP2 OSBPL5 OSM OTUD7A P2RY8 PAM PCM1 PCSK5 PCSK9 PDE10A PDE1A PDE1C PDSS2 PDZD2 PFKFB3 PHACTR2 PHF19 PHF20L1 PHGDH PHLDB2 PHYKPL PIGT PITPNC1 PJA2 PKIA PLB1 PLCB1 PLEKHH2 PLPP3 PLXNA2 PLXNA4 PNLIPRP3 PPIL2 PPP2R2B PPP2R3B PPP4C PPP4R4 PRB2 PRDM13 PRDM16 PREX2 PRKCA PRKCQ PRKG1 PRLHR PRR5L PRRX1 PRTG PSORS1C1 PTGFRN PTPN1 PTPN2 PTPN3 PTPRD PTPRG PTPRK PURA PXDNL RAB11FIP4 RAB14 RAD51B RASGRP3 RBBP8NL RBFOX1 RBM20 RBM6 RCL1 REEP3 RELN REXO2 RGS6 RGS7 RHBDD1 RIMBP2 RIN2 RIOK3 RIT1 ROBO2 RP1L1 RSF1 RTTN RUNX1 SAMD4A SANBR SATB2 SBK1 SCFD2 SCML4 SCN5A SCNN1B SDK1 SEPTIN8 SERBP1 SERPINB7 SFTPA1 SH2D4B SH3PXD2B SHANK2 SIDT1 SIGLEC12 SKAP2 SKOR1 SLC14A2 SLC16A10 SLC24A3 SLC2A9 SLC35D4 SLC39A11 SLC39A12 SLC41A3 SLC4A4 SLC9A2 SMAD3 SMARCE1 SMIM12 SMIM31 SMYD3 SNX24 SORCS2 SORCS3 SOX6 SPDEF SPMIP4 SPOCK1 SPRED2 SPTBN5 SREBF2 SRGAP3 SSTR3 STAG3 STAT1 STAT3 STK3 STOM SYN3 SYNDIG1 SYNPO2 SYT9 TAFA4 TBC1D22A TENM3 TENM4 TGFBI TGFBR3 THADA THRA THRB TIAM1 TIFA TJP1 TLE1 TLN2 TLR7 TM9SF2 TMEM132D TMEM178B TMEM207 TMEM44 TMEM9 TMIE TMPRSS2 TNFSF13B TNIP1 TRAF1 TRIB2 TRIM15 TRIM40 TRIP12 TRPM1 TRPM3 TSHR TSPAN13 TTC23L TTC28 TTC33 TTC6 UBE2D4 UBE2Q2 UBE3D UNC5C UNK USP34 UST VAMP3 VPS41 VPS4B VSTM4 VWF WDFY4 WWC1 WWOX XKR6 ZC3H3 ZDHHC7 ZMAT4 ZNF283 ZNF385D ZNF76 ZNF804A ZNF880
Column: Table1.xlsx-Supplemental_Table_2_SNPs_Of_In-gene_ids; Table2.xlsx-Supplemental_Table_2_SNPs_Of_In-gene_ids

Genes (18): CADM1 DAPK2 DIPK1A DLG2 DPH6 GLIS3 HHAT IL17RD IL1R1 LMNTD1 MAPK10 PCSK5 PIGT PRR5L RBBP8NL RIN2 SPRED2 ZNF880
Column: Table4.xlsx-SuperRepleterUPandERSig-gene_names; Table4.xlsx-SuperRepleterUPandERSig-gene_ids

Genes (20): CADM1 DAPK2 DIPK1A DLG2 DPH6 GLIS3 HHAT IL17RD IL1R1 KCNH1 LMNTD1 MAPK10 PCSK5 PIGT PRR5L RBBP8NL RIN2 RPL5 SPRED2 ZNF880
Column: Table4.xlsx-SuperRepleterUPandERSig-gene_name_1

Genes (14): ADGRG1 ATG16L1 BACH1 CADM1 CADPS ESRRG IL12RB2 MPP7 MYO5B P2RY8 PLCB1 PLPP3 PPIL2 SERBP1
Column: Table5.xlsx-HighsCD40LandERSig-gene_names; Table5.xlsx-HighsCD40LandERSig-gene_ids

Paper: PMC12185503
